Source: Rummagene, which extracts columns of genes from supplementary tables. Genes are given as human symbols even where the study used another organism, and not in the table's order.

Genes (154): PFKFB4 IQCF1 RNF43 MANF QARS1 CUEDC1 RNF123 EPX IQCF6 RBM15B CDHR4 CCDC51 CLTC SLC38A3 GRM2 AMT GDPD1 ABHD14A-ACY1 MAPKAPK3 ZMYND10 PLXNB1 GMPPB SLC25A20 NAA80 YPEL2 ACY1 RBM6 MPO COL7A1 DNAH1 GPR62 BCAS3 TWF2 NME6 C3orf18 RASSF1 ZNF589 WDR6 GPX1 MST1 ABHD14B SRSF1 NDUFAF3 IP6K1 TSPOAP1 NPRL2 PCBP4 MKS1 MON1A INKA1 TMA7 UCN2 UQCRC1 BSN PRR11 ATRIP IQCF2 PPM1E RPL29 NICN1 TMEM89 CHCT1 TEX264 DYNLL2 DUSP7 USP19 CCDC71 KLHDC8B SKA2 OR4D1 MTMR4 DHX40 SMG8 VEZF1 DALRD3 IP6K2 PRKAR2A CIMIP7 HYAL3 CAMP MAP4 RHOA SUPT4H1 CISH SPINK8 IQCF5 CDC25A USP4 QRICH1 RAD54L2 P4HTM SEMA3B VMP1 RNFT1 DOCK3 LSMEM2 RRP9 GNAT1 SMARCC1 DCAF1 LAMB2 TREX1 USP32 ARIH2 CA4 HEMK1 TLR9 UBA7 IMPDH2 LPO HYAL1 TRAIP APEH SEPTIN4 SLC26A6 TRIM37 IQCF3 ABHD14A HYAL2 CELSR3 CACNA2D2 OR4D2 RAD51C TCTA HEATR6 DHX30 TMEM115 SHISA5 RPS6KB1 NCKIPSD CYB561D2 ALAS1 IFRD2 HSF5 TUBD1 PTRH2 TUSC2 AMIGO3 CAMKV TEX14 FBXW12 PPM1M C3orf62 PPM1D APPBP2 GLYCTK WDR82 GNAI2 IHO1 PARP3 MST1R POC1A SEMA3F DAG1
Column: peerj-13-18928-s005.xlsx-Hoja_1-Unnamed_1

Genes (24): OR4C5 NUP160 OR4C45 OR4C12 KBTBD4 OR4S1 NDUFS3 PTPMT1 OR4B1 FOLH1 MTCH2 OR4C3 AGBL2 OR4X2 OR4X1 TRIM49B OR4C13 CELF1 TRIM64C C1QTNF4 FNBP4 FAM180B PTPRJ OR4A47
Column: peerj-13-18928-s005.xlsx-Hoja_1-Unnamed_2

Genes (833): TKTL1 TENT5D OTC NXF3 FMR1NB GDI1 TEX13C ARAF UTP14A SLC25A43 PHKA1 CT47A5 MED12 SSX4B MAGEA8 IL1RAPL1 DACH2 NSDHL TFDP3 SPANXB1 GLRA2 TP53TG3B FAM120C OPN1MW PLXNB3 HS6ST2 CTAG1B TMEM35A CD99L2 TP53TG3F NONO PNMA6F CT45A8 GAGE12C MAGEB1 ATP2B3 GPM6B GPR119 AMELX GEMIN8 RBM10 SLC38A5 CASK MAGEC1 ACOT9 AKAP4 RAB39B ACSL4 CXorf58 OTUD5 TIMP1 EFHC2 CT47B1 MCF2 SMC1A CHM SPANXN5 IDH3G PRRG1 STARD8 USP11 GAGE12H GAGE7 NALF2 CSAG3 MCTS1 TENM1 MAGEA1 STEEP1 MAGEB2 EDA GABRE PRPS1 GPRASP2 PPP1R2C P2RY4 TMEM31 ZMAT1 AVPR2 PAGE2B ZNF674 GNL3L TBC1D8B ZC3H12B CT45A10 NUDT10 FUNDC1 FANCB PLP2 RAB33A SPIN2A KCNE5 SATL1 NLGN4X PIN4 GPR173 MAGEB17 ACE2 LAMP2 CHRDL1 ZIC3 ETDB RTL8A KLHL34 CTAG1A CENPVL2 RLIM XAGE1B TRPC5 SMS ARSL TCEAL5 SRPX MTMR1 TEX13A CA5B VEGFD MAGEA10 NAA10 RHOXF2B VCX3A SSR4 REPS2 PAGE4 UBL4A GAGE12G TIMM17B MAGEA12 NEXMIF KCND1 APEX2 NR0B1 C1GALT1C1 SAT1 SPIN2B SOX3 G6PD UPF3B PLS3 DCAF8L1 BEX1 PWWP3B BEX5 FOXP3 HCFC1 NDP ZXDB NKRF SUPT20HL2 AP1S2 GPKOW SPIN3 BCAP31 SYTL4 DLG3 FATE1 ARMCX1 NDUFA1 BMX UXT XPNPEP2 TCP11X1 NXT2 TMSB4X DNASE1L1 PORCN DMRTC1B FAM236A MID1 ITM2A PQBP1 COL4A5 GLUD2 FAM133A TP53TG3D LAGE3 MAGEB6 NCBP2L DUSP9 SAGE1 HAUS7 ERCC6L PCSK1N SEPTIN6 CLTRN NAP1L3 CT47A1 NXF2B GAGE2E VCX2 RBM3 GPR101 TLR7 CMC4 CXorf49 LAS1L GUCY2F DGAT2L6 WDR44 BEX3 H2AB1 ZRSR2 CXorf38 MMGT1 LANCL3 TCEAL4 CDX4 RP2 PJA1 ATP1B4 CT83 GPRASP1 DCX ZDHHC9 MAGEC3 GRIPAP1 PRRG3 PIM2 RPA4 ARSF RAB9B TEX11 NBDY CPXCR1 CT45A6 VGLL1 FAM156B AGTR2 MAP7D2 BCORL1 H2AB2 XG ASB12 SSX7 SERTM2 SSX5 WDR13 ITIH6 TMEM185A KDM5C PRPS2 RAP2C DCAF12L1 FAM199X CCDC160 TCEAL6 GAGE2B CITED1 SLC7A3 NYX GJB1 RPS6KA3 TCEAL2 HCCS GSPT2 UBE2NL SHROOM2 NLRP2B XK XAGE3 MID2 AMOT HSFX4 CT45A3 TP53TG3 XKRX GPC3 MAGEB16 TIMM8A CCNB3 HMGB3 ZFX TFE3 MTM1 ZCCHC13 PIGA PLXNA3 BRCC3 PGRMC1 CUL4B GAGE2A MAGT1 USP27X CLIC2 BRWD3 FHL1 MAGEE2 TEX13B IL2RG KDM6A MSN MAGEA2 RPS6KA6 MAGEB5 PFKFB1 PDK3 BCOR GAGE4 TSPAN6 SPANXN3 GABRA3 RIPPLY1 RAB40A ALG13 FTSJ1 MAGEB18 ZNF81 ARMCX5-GPRASP2 PLP1 LUZP4 AR BEX4 CLDN2 PAK3 BRS3 VBP1 VCX PHEX TCEAL1 GPR34 S100G TP53TG3C VSIG1 TLR8 TMEM187 CFAP47 HMGN5 SPANXN4 ADGRG2 ZDHHC15 CT55 MSL3 OTUD6A RBBP7 PABIR2 INTS6L SPANXN1 ZNF182 POF1B ARMCX6 RPL36A PDZD4 CBLL2 FAM236C SMIM10 ZFP92 MAP3K15 KLHL13 ESX1 GK OPHN1 CT47A12 FAM9A CT47A3 HEPH PGAM4 XAGE1A SLC6A14 FAM236D SLITRK2 DRP2 YIPF6 SSX3 MECP2 EMD SLC25A14 MAGEB10 PHF6 GATA1 ATXN3L TMSB15B CLDN34 PNMA5 RHOXF2 ABCB7 BCLAF3 ATP6AP1 ASB11 SNX12 F8A2 CCNQ NDUFB11 MAGEH1 PPP1R3F UBA1 TEX28 EIF1AX L1CAM VCF2 CT47A6 KLHL4 IRAK1 POU3F4 GAGE1 PTCHD1 CETN2 SASH3 TMSB15A FAM3A ARHGEF6 USP26 STAG2 CXCR3 ATP7A CXorf66 HTR2C ATP6AP2 ADGRG4 CT47A11 HDX EOLA1 VMA21 STS BEND2 TMEM164 WDR45 ARHGAP6 PBDC1 SSX2B MAGEE1 ETDC NRK PNMA3 SYAP1 ENOX2 H2BW1 BTK DKC1 ZNF711 GLOD5 RHOXF1 APOOL MAGEB4 EOLA2 GYG2 SPANXA1 HUWE1 SMIM9 CAPN6 OCRL PABPC1L2B CCDC22 SMIM10L2B ZXDA SPRY3 CFP MOSPD1 LOC101059915 PABPC1L2A ARMCX3 SLITRK4 TCEAL9 DMD GPRASP3 LPAR4 SPACA5B CLCN4 TRO AFF2 CRIPTO3 MBNL3 EDA2R ATG4A CYSLTR1 GLA PNMA6A DUSP21 TMEM255A CT47A7 DDX53 TSR2 RRAGB PAGE5 SH3BGRL USP9X DYNLT3 RTL9 ARHGAP4 CEP290 HPRT1 MTCP1 PRKX HNRNPH2 P2RY10 MTMR8 ARHGEF9 IGBP1 NUP62CL RBMX TBX22 SYP RPL39 MAGED2 CDK16 TCEAL8 YY2 FAM50A CHIC1 GAGE6 CT47A8 TAF1 PHKA2 CT45A1 TREX2 ALAS2 SUV39H1 SPANXN2 SLC9A7 IRS4 PCYT1B SMARCA1 GAGE12D PRDX4 CNKSR2 PAGE3 OFD1 SLC6A8 OPN1MW2 MORF4L2 GAGE5 SCML2 POLA1 GAGE12I WWC3 HDAC8 FAM9B CYBB SLC25A5 FRMPD4 PNMA6E WAS CT45A7 CT45A5 GRIA3 FAM47C THOC2 TSPYL2 DOCK11 ARMCX4 DMRTC1 UPRT DGKK SHROOM4 EZHIP APOO FAAH2 SOWAHD ZCCHC12 SH3KBP1 RPGR GRPR MAP7D3 XAGE2 LRCH2 SLC35A2 WNK3 GAGE8 MAOB HSFX1 LOC100533997 ZNF41 PUDP PDZD11 CXorf49B TASL RBMX2 FRMD7 ITGB1BP2 PNPLA4 SRPX2 SCML1 ARSD CXorf51B RAB41 HSFX2 ANOS1 GPR143 GCNA IQSEC2 PSMD10 AWAT2 AMER1 CENPI GAB3 FGF13 CXorf51A RTL8C NXF2 CT47A9 TMEM47 SYN1 HSD17B10 OPN1MW3 F8 SPANXA2 RBMXL3 CHST7 EBP PAGE2 PCDH11X PASD1 ELK1 CXorf65 TCP11X2 LHFPL1 PHF8 TCEAL3 BGN F9 DIPK2B OPN1LW TGIF2LX TSC22D3 JADE3 AKAP14 MOSPD2 SERPINA7 ZNF267 KIF4A UBQLN2 MAGEC2 AWAT1 SMIM10L2A F8A3 PNCK HTATSF1 PCDH19 SPANXD COL4A6 CT45A2 H2AB3 GABRQ PPEF1 TAF9B XAGE5 MPC1L ERAS SSX4 AMMECR1 GAGE10 ARMCX2 MAGEA6 CT47A10 TMLHE PIR RPL10 NHSL2 SLC9A6 BMP15 ZCCHC18 TCEANC ACTRT1 RTL4 ZNF157 RAB40AL CT45A9 ZNF449 UBE2A FAM156A PRICKLE3 MAGEA9B RENBP SLC10A3 RAI2 H2AP CENPVL1 KRABD4 CCDC120 FUNDC2 IL13RA1 CTPS2 ETDA GAGE12E FGD1 DCAF8L2 DCAF12L2 GAGE12F HSFX3 USP51 RAB9A FGF16 IL13RA2 PRR32 RTL3 MPP1 SH2D1A FAM9C FRMPD3 NHS MID1IP1 TRPC5OS VCX3B ARMCX5 TBL1X LDOC1 MORC4 GAGE12B MXRA5 ZNF185 MAGIX IGSF1 RPL36A-HNRNPH2 EIF2S3 SUPT20HL1 PDHA1 SPIN4 FOXR2 GPR50 KLF8 TAB3 CD40LG MAGEA3 RGN RNF113A APLN ARL13A CACNA1F CSAG1 ZBTB33 TSPAN7 ABCD1 SSX1 DDX3X PABIR3 MAGEB3 PRAF2 FAM236B TCEAL7 FMR1 NAP1L2 TBC1D25 SSX2 SLC25A53 KLHL15 GAGE2D TEX13D IL1RAPL2 ZC4H2 ZNF75D ARHGAP36 HDAC6 RTL8B SPANXC ZMYM3 GAGE13 TRMT2B RTL5 RPS4X GPR174 SPACA5 DNAAF6 XIAP VSIG4 ATRX CLCN5 SYTL5 MBTPS2 NOX1 GPR82 ZNF280C OGT KIAA1210 GAGE2C DIAPH2 NKAP COX7B FTHL17 RNF128 OR13H1 MAGEA4 BEX2 MAOA MAGED4 PLAC1 GAGE12J CT47A2 STK26 ZNF630 LOC102723655 MED14 MAGEA2B ARSH RADX CSTF2 GDPD2 CT47A4 MAMLD1 LONRF3 SLC16A2 ARX TRAPPC2 ELF4 TP53TG3E CYLC1 FAM47B ASB9 MAGED4B RIBC1 MAGEA11 FAM47A NUDT11 MAGEA9 NLGN3 SMPX EFNB1 H2BW2 TXLNG IKBKG RBM41 TNMD MAGED1 PPP4R3C FOXO4 TAF7L EGFL6 CTAG2 F8A1 SRPK3 ZNF275 ARR3 RS1 AIFM1 IDS PGK1 CNGA2 CENPVL3 PABPC5 GPC4 KANTR ATP11C CDKL5 PAGE1 FLNA
Column: peerj-13-18928-s005.xlsx-Hoja_1-Unnamed_5

Paper: PMC11869887 (part 2 of 2)
